Paper: PMC13009279
Source: Rummagene, which extracts columns of genes from supplementary tables. Genes are given as human symbols even where the study used another organism, and not in the table's order.

Column: 41598_2025_2417_MOESM3_ESM.xlsx-S3-names
Genes (466): ARHGDIB, KRT18, MXRA5, RGCC, HIGD1B, DUSP5, NET1, RBPMS2, IGF1, VCAM1, CNN1, SRPX, PAM, FOXP1, ANGPTL1, FRMD4A, CRIP2, JAG1, MPRIP, FBLN5, ABLIM1, FHL1, CAVIN3, PPP1R12A, KLHL23, LAMB1, NOTCH3, FAP, ADM, SMTN, APOLD1, AOC3, CCDC3, DLC1, APCDD1, LMNA, FBLN1, CDS2, SELENOP, GAS6, CAP2, NR4A1, FAM107A, AKAP1, MYL9, GEM, PDE4D, ADARB1, CSRP2, PDLIM5, PPP1R15B, RERG, ARRDC3, CCDC71L, ARHGAP1, RND3, PLPPR4, SCN7A, SMAD7, NPY1R, SYNM, PCDH18, CLSTN2, MAP3K20, SFRP2, RSU1, THY1, PACSIN2, PPP1R12B, NFKBIA, DACH1, ECRG4, PERP, INPP5A, CFD, CLIC4, SEMA3E, TBX2, SLC2A3, ROCK1, RRAS, ENTPD1, LDB3, LAMA5, CALD1, RARRES2, FRY, GUCY1A2, IFITM2, LDLR, PARM1, VCAN, AR, KLF2, LMOD1, HIP1, SASH1, ACTG2, FRMD6, GNAS, TMEM47, EMP1, PLPP3, ENDOD1, DDX21, COL1A2, KDM6B, PID1, ARHGAP10, CFL2, ENC1, EGR3, C1QTNF7, CTSK, MT2A, ANGPT2, LAMA2, HSPB1, SPEG, BDKRB2, PGM5, HRC, PCOLCE, TRIB1, KLF6, LRRC32, RUNX1, TRPA1, RARRES1, ALDH1A2, PTGS2, WDR1, ANAPC16, NAV1, EFHD1, FILIP1L, GLIPR1, CEBPB, UBA2, CLMP, ATP1A2, SLIT3, STOM, LIMS1, INPP4B, ICAM1, NEURL1B, PDPN, ARLN, THBS1, PDGFD, PRELP, KLF4, ABR, SPECC1, NIBAN1, FLNA, CCN2, DTNA, KIF13A, EFEMP1, CAV2, ERRFI1, PHLDA1, PTPN13, ABCC9, APOD, PREX2, ESAM, MAN1A1, TIMP3, LRRFIP1, CAV1, SPRY2, MSRB3, CNTN1, NDRG2, CSRP1, RRAD, GUK1, GUCY1A1, ALDH1A3, PTN, ADGRF5, ISYNA1, TBC1D1, S100A4, EPHA7, RCAN2, TCF12, GABARAPL1, DUSP1, SERPINF1, EPAS1, GADD45B, TNFRSF12A, ACTA2, LPP, PLCE1, CKB, TNS1, C7, IGF2, IER3, SORBS2, PTP4A1, TM4SF1, C1orf21, ZCCHC24, ATP2B4, RABGAP1, DEPP1, UTRN, MYH11, CFH, PLXDC2, NES, IL1R1, WNT4, PRNP, TSC22D1, NTRK2, PIM1, CALM1, PLEKHA5, NFATC2, SLC14A1, SLC7A2, MYH9, CD93, ABI3BP, MCAM, CREM, SLIT2, LHFPL6, ATL3, FBLN2, SORT1, PDGFRA, MAP2, NDNF, CDH6, MMP2, GJC1, BCAM, BMP5, MYLK, MTHFD2, CD151, SUSD5, MAP1B, UGCG, C1orf198, DCN, S100A10, LAMC3, MOB2, OSR2, KLF10, HSD11B1, LIF, PDE5A, ABCA8, LTBP3, NEXN, C1QTNF1, COL6A3, CLMN, PDE3B, TPM2, SAT1, ADD3, PLN, MAP7D3, CALM2, MGLL, MRC2, RERGL, ZFHX3, NR2F2, SOD2, MAFF, RBPMS, C11orf96, AMIGO2, CD74, NFIB, PAWR, MYL12A, COL15A1, CHSY1, ZEB2, ITGA1, PLCB4, TJP1, LUM, TPM1, NCK2, LPAR1, FRZB, COX5B, EBF1, GPX3, PPP1R12C, KCTD10, PPP1R14A, ETS2, BHLHE40, PDGFRB, PALLD, ANO1, FBXO32, BMP4, CALM3, ARID5B, F3, ROCK2, ADGRL3, CAPRIN1, TLN1, CPM, SYNPO, PDGFA, COL4A1, TMEM98, LGI4, YBX1, NPNT, CASQ2, ID4, SORBS1, MYC, TGFBI, TINAGL1, CYGB, MSC, EPS8, KCNAB1, OLFML3, GUCY1B1, PPP1CB, PAMR1, MMP19, PICALM, PDE1A, NFKBIZ, ITGA7, PDLIM7, ADIRF, FILIP1, TXNIP, EHD2, AHR, DGKG, PMEPA1, LBH, C12orf75, SKIL, ARHGAP42, ACTN4, GJA4, ADRA2A, CAP1, PDE3A, SYNE2, TOP1, TUBB4B, FLRT2, B4GALT1, RRBP1, NR4A2, MYO1B, SPON1, LGALS3, SH3BGRL, VEGFA, TAGLN, CAVIN1, NR4A3, MEF2C, STEAP4, FHL5, PTGDS, ADCY3, CRIM1, PHLDB2, VMP1, COBLL1, SMOC2, ITGA3, TNFAIP3, ITPRIP, RASAL2, C3, RGS5, NAMPT, ITIH5, MYOCD, TPPP3, KIF1C, ZBTB21, SLC38A1, SEMA5A, SYNPO2, CHST15, RASL12, NFASC, TMEM132C, EDNRA, DMD, IRAG1, GAPDH, EHBP1L1, GJA1, C5orf24, SPARC, EMILIN1, TIMP1, LEPR, LIMCH1, CRYAB, CDH11, DSTN, LSAMP, ATP2B1, DPT, SERPINE1, CCL2, GPRC5A, TTLL7, ITGB8, SYTL2, ARHGAP28, PTK2, FLNC, RORB, ALDH1A1, FGFR1, RHOBTB3, RGS16, PTP4A3, PRKG1, VCL, DNAJA1, MRGPRF, CACNA1H, SELENOW, DENND2B, GADD45A, SGK1, HHIP, FOXF1, JMJD1C, NCOA7, LRP1, PTCH1, THSD7A, CSPG4, CADM1, PLS3, KANK2, ACTN1, CORO1C, RASL11A, TCIM, TMEM176B

Column: 41598_2025_2417_MOESM3_ESM.xlsx-S5-names
Genes (1456): SMAD5, RASSF3, PHF14, SNX13, ATP6V1A, CDKN1C, PRMT9, BCAS2, ENPP1, NUDT3, SGPP1, CXCL3, GLIPR2, CYP27A1, PLK2, CYBRD1, ZNF791, MRC2, NFKBIA, TLR2, NR1D2, DIAPH1, RHOB, GABARAPL2, RPL9, CCDC47, USP15, STING1, CAST, NKTR, TLR7, SAMSN1, NASP, MCM3AP, BCL2L11, PLP2, CYRIA, ITGAV, TBC1D4, MFSD12, SWAP70, TCF7L2, HMOX1, EXOC2, HLTF, VENTX, MLLT6, FCGBP, SLC39A7, ARRDC3, ZSWIM6, EIF6, PDCD4, AP2A2, PNP, UTRN, CCR5, RASSF1, SLC30A1, SHTN1, CARD8, CEBPB, PLA2G15, CPPED1, MARCKS, DRAM1, LAMP2, IRAG2, S100A9, TSPAN33, BLVRB, TMEM170A, SMC6, PLAAT4, PDGFB, CD163L1, GPCPD1, CLEC2B, ITPRIP, SERPINB1, SEMA7A, CHI3L1, USPL1, CKB, THAP2, BNC2, GLS, TK2, CKLF, ABHD2, FNBP1, YWHAH, MTR, SEMA4D, DCAF7, RALA, MERTK, HSPA2, HSPH1, FGR, CMKLR1, LPIN2, CCNG2, FRMD4B, NCEH1, EEF1B2, EVL, RAD50, NEU1, TLR1, OTUD1, ARHGAP26, RNASE1, C3AR1, BHLHE41, HIVEP2, ITGA4, ZNF503, HEBP2, DSE, RYR1, ZMYM4, IL1B, CREB5, CYFIP1, ARHGAP22, NFIA, ATP6V1B2, ARHGEF12, ITGA9, POU2F1, ZYX, SPIN1, AHR, MT1G, ATP6V1E1, GADD45G, SOD1, SATB1, PACS2, HIPK3, GIMAP8, MSRB1, AKAP10, WDFY4, MXD1, RILPL2, BEX4, BST2, MAML2, INTS3, SERTAD2, ETS2, NPL, SLC2A13, IPMK, FBP1, JARID2, PLSCR1, NRARP, CTSC, SLC23A2, HCAR3, TIA1, GPRIN3, NACC2, RHOH, CAMSAP2, EIF4G3, KCNQ3, HSPA1B, IGF1, TNS3, CREM, PIM3, GCH1, APOBR, DAB2, SERPINA1, MLXIP, CTTNBP2, MED23, ATP1B3, INSR, SRA1, EPS8, RPS6KA4, KIAA0930, MAFF, LRRK2, UQCRH, ZFP36L1, ARHGAP18, SPN, MYD88, LMO4, DNAJB4, DAPK2, CD14, H4C3, NRIP1, CSF2RA, POU2F2, PTGES3, WLS, CHKA, DNASE2, CDC27, CNN2, PFKFB2, CARD11, SPIRE1, RUFY3, MAST3, TGFBRAP1, RASAL3, TP53I13, MIOS, PARM1, ARID2, RBM47, GATD3, SLC4A7, CXCL2, ADCK2, SRGAP3, PLIN2, NDRG2, NHLRC2, CALR, MEGF9, MMP2, HSBP1, ABCC5, MICAL1, PPIB, MBTD1, LRPAP1, CD81, RNASE6, MYO18A, ITM2C, SELPLG, ADAM8, PPP1R15B, RPSA, LACTB, SMPDL3A, QPCT, P2RX4, RXRA, PRPF38B, CCDC6, MT1F, HERC2, MYADM, GSDME, DUSP4, NR4A1, EPB41, SELENOP, SRGAP2, PADI4, GRK6, EMP3, LPXN, EIF4A2, KLC1, CEP170, CLDN1, DAGLB, TLR8, HELZ, ABHD15, CARD9, GIMAP4, UNC5B, GCA, KLK3, NOP58, MAGED2, IRF3, EAF1, ADAP2, TRIP11, SLC12A9, CTNND1, KLF2, CYTIP, PHC3, PIK3IP1, MMADHC, CBL, ECE1, TREM2, TMEM176A, IL17RA, AGFG1, VEZF1, FCGR3A, PPP6R2, SDCCAG8, TMEM170B, SQSTM1, SPTLC2, SRGAP1, LMBR1L, MCOLN2, CALU, LILRA6, TOMM7, RUNX3, CNOT6L, ICAM1, CDC37, CCDC50, MAP3K2, HPCAL1, TBL1X, CD2AP, P2RY12, SLAMF8, CD207, NFAM1, ALYREF, ZFHX3, MPEG1, YPEL5, TAB2, MT1E, CD302, WDR45B, DPYD, SNTB1, INTS10, NF1, ME2, TMCC3, TAP1, PDLIM5, MACC1, S100A10, ICAM3, DNASE1L3, ASAH1, DISC1, PXDC1, VAT1, ATP2A3, SRSF7, ARHGAP27, RUNX2, RHOC, BLNK, SPATS2L, DGKD, GRN, TOM1, TLE4, DMXL2, UTY, CD82, ARID4A, RANGAP1, METTL9, PLAUR, LRRFIP1, RBM8A, FAM78A, GALNT10, APBB1IP, PDIA6, ABHD12, PRKACB, EHD1, RPL23A, SLC31A2, SLC7A7, MS4A4A, ATP8B4, AFF3, BST1, CCL3L1, LILRB1, ANKRD36C, CASP1, PER3, RPL7L1, INSIG1, SOCS6, MPP1, SLC38A6, RAB11FIP1, HM13, GALNT2, PCM1, OLFML2B, SH3BP5, CARD16, SECTM1, MBNL2, IL1RN, BCAT1, SIGLEC10, SLC38A1, SOCS3, S100A12, MED29, NUMB, ANKRD17, C12orf57, MT1H, SPTY2D1, ANTXR2, SLC1A3, TSC22D1, SLC25A37, MTSS1, DOCK4, FLT3, OSM, ADM, IFITM3, HMGN1, IFITM10, CDK2AP2, DHTKD1, STK10, SLC16A3, GNA15, LYZ, PKM, CD59, ZMYM2, CYSLTR1, SEMA6B, P2RY14, HMGB1, OLR1, MNDA, ATOSA, RAB27A, FFAR2, CHSY1, MAN2A1, ANKH, MS4A14, USF2, FBXW2, YPEL3, RAC2, PRKCA, IFITM2, NAA20, SCD, LRP10, NCF2, SLF2, FLVCR2, DYSF, REL, RELT, TSPAN3, RPS29, PCED1A, FAM89B, RASSF4, WDR81, TMEM243, RELCH, CPVL, COL8A2, ARHGEF7, SDCBP, PTGS2, TNFAIP3, MTHFD1L, GAL3ST4, RPL39, GPR34, PSTPIP2, SPATA13, FN1, FADS1, SMAD4, TAMALIN, WSB1, SLC1A4, AKR1A1, IL13RA1, MEFV, AKR1B1, MAP3K5, CPED1, CD48, NDEL1, UBL3, LGALS3, MARCKSL1, GZF1, MT1A, ARHGAP9, ETF1, THBD, AKIRIN1, RUNX1, ANXA1, MT1M, OSBPL3, CPNE3, PSMB3, LHFPL2, CD163, LILRB4, GM2A, CERK, TAGLN2, TGFBI, UBE2R2, AGTPBP1, EZH1, NPC1, IFNAR1, CDH17, NAMPT, TTC14, KLHL5, CD300A, MYO1E, SIPA1L2, VCL, DENND5B, TPM3, CEBPD, INPP5D, SPNS2, PLVAP, ACP5, B4GALT5, HINT1, NEDD4L, CLEC12A, SLC2A5, CORO1C, RPS28, CD63, LAIR1, BCL2, GABARAPL1, ETV3, H1-3, CXCL8, TUBB, SPRED1, TGFBR2, FKBP4, GIMAP1, PAK1, IFI30, SIRT1, FPR3, CFP, CHD9, KCNE3, CCDC69, ASB2, FDFT1, ATP2B4, SLC39A10, MPP7, LILRA1, SIAH1, APOE, CLEC5A, CREB3L2, CNPY3, NUMA1, TLR5, SLC16A6, RRAGD, DAAM1, FBL, CD1D, MOB1B, VSIG4, NOAZFP, ATG4B, SIPA1, MSMB, SELENOK, S100A8, BCL3, IRF4, USP24, H2BC21, DENND1B, DPP7, UBE2D1, EREG, SSH1, EGR2, ALG2, TSC22D2, GIT2, PTPRO, NINJ1, ANKRD40, AKNA, GNAI3, SH2B3, FUCA1, GNPTAB, ZBTB44, UFC1, DUSP10, CYP2S1, ATP13A3, GATAD1, RAB10, PLTP, KBTBD8, CXCL16, EEIG2, LPAR5, TSG101, PLA2G7, KCNAB2, RNF6, FAM168A, PRRC2B, CSGALNACT2, SMCHD1, ZNF267, TMEM86A, LDHA, TRPM2, ERMAP, SDS, HIC1, SDC4, CCL3, PEPD, PLBD1, G3BP2, CCRL2, CPT1A, LMNA, ZNF83, BTBD7, BCL2A1, KYNU, ANKS1A, GSTM3, ATP2C1, SULT1A1, PLD4, TLN2, MGAT4A, LEPROTL1, TYMP, SLC7A5, EMILIN2, TCF12, NDRG1, SETD5, IL4I1, MEF2A, HK2, JAG1, TMEM268, INAFM2, CCDC88B, CCL4, PTP4A2, LMNB1, ATP6V0A1, CMTR2, RPS27, PID1, MCM5, PTX3, HGSNAT, IKBKB, WWP1, SLC12A7, FAM149A, RTN3, CTSA, PSTPIP1, CCDC88C, MAN2C1, FOSL2, GATM, LRP1, HEXB, ZNF276, CYFIP2, MXD4, FCER1A, MPRIP, ST6GAL1, CD4, OLFML3, PLAU, LILRA5, PTGS1, TRAF3, RAP2A, PHLDA1, ZMYND11, RASAL2, SLC2A3, AGTRAP, REV3L, FCGRT, DENND11, ENTPD1, FCGR2B, HNRNPL, ERP29, NLRP3, CD52, AMPD2, MSL2, STAG1, TMEM50B, IGSF21, CASP10, DHRS7, CREG1, PILRA, NCOA7, PSME4, AZI2, ACTB, PYGL, MAP3K20, ZBTB38, HSPB1, ZFP36L2, VSIR, YBX3, ACAA1, PDGFC, RANBP9, POGZ, ADGRB3, GCC2, HLA-DQA2, UPP1, VDR, CTSS, NAP1L1, AXL, TNFRSF10B, NFATC2, CD69, DAPP1, LTA4H, HK3, MPPE1, DARS1, RFLNB, KDM6B, TSPAN4, MINK1, DNAJC4, SLC43A2, APOBEC3A, KAT2B, CYCS, GIMAP5, ZNF618, CACNA2D3, OBSL1, MIA3, A2M, SYPL1, NBN, SYNRG, CCP110, MTHFR, XBP1, IL6ST, HLA-DQB1, RNF125, TREM1, B3GNT5, PLD3, PTGER4, CALM3, GOLPH3, PGM5, CD84, VNN1, HLA-DQB2, ARHGAP15, PPP4R3A, SH3BGRL3, SNX19, SMURF2, RCSD1, P3H2, THBS1, ST3GAL6, DRAM2, RAB7A, STIM2, RPRD2, NFX1, TALDO1, ABCG1, MBOAT7, ALG13, MVB12B, SLC1A5, CSTA, RUBCNL, CHD1L, MAP3K3, GALM, CRISPLD2, SKIL, CX3CR1, STAB1, CCDC152, ERCC1, SELL, TBC1D9, ZNF326, IFI16, ARHGAP12, SH3BP4, ATP6V1F, DDIT3, SERPINF1, ADAM9, TUT4, ELL2, ATXN1, MMD, TMEM62, SINHCAF, PDXK, WASHC4, MEF2D, SGPL1, CTSF, MTPN, CBX6, EDEM1, CLEC9A, NR1H3, TRIM36, RPL22L1, NCF1, PLAC8, CIB1, GLT1D1, PTK2B, MTCL2, ADGRE1, EIF3L, TNPO1, MKLN1, SLCO3A1, PAN2, IGF2R, ACP2, TMEM156, LILRB2, ALDH1A1, SEMA4C, DMTF1, GBP2, IDO1, NISCH, G0S2, LGALS1, TBC1D12, ATG4C, CREBL2, GTF2I, CBX5, LAMP1, CAMK2D, ARL4C, MCEMP1, ITGB7, TNFSF10, TBC1D2, CEMIP2, MFF, GPR160, FYN, PALD1, ADD3, CTSD, DPYSL2, TMEM131, LILRA3, SCPEP1, PLPP3, BMF, CCND1, CCNY, TIPARP, COX6B1, PMP22, ANPEP, RFC1, OSER1, ZDHHC14, MT1X, FNIP2, VNN2, PPM1K, NBEAL2, MGST1, S100A11, MT2A, UBA7, WDFY3, CD276, PPP1R16B, CLEC4E, TENT4B, RPL41, VOPP1, ATP5MK, ARHGAP24, SGMS2, SNAP29, HEXIM1, SERPINB8, TKT, IRS2, ADAM19, SOD2, ADAMDEC1, RGS1, PPIF, GPNMB, MAPK6, FCN1, CKAP4, SPINT2, PIP4K2A, SLC40A1, BRI3, CTSL, RAB3D, EML1, ARPC1B, HTRA1, SUSD3, EPB41L3, UBE2J1, SIRPB1, SUB1, SIGLEC8, TMEM273, CAPN2, TNF, TCF4, PPP1R12B, ARHGEF6, TMEM167A, LMBRD1, AGAP3, TPM4, MAFG, LRCH1, FEZ2, TMEM65, TUT7, CD300E, PIK3R6, NRP2, ADGRG5, FAM120A, FPR2, PLXDC1, FAM135A, ST14, SNX5, ATP5F1E, SHKBP1, CD55, GLA, TPD52L2, FLNA, C3, FAM107B, WASF2, ATM, DUSP6, TLR3, TMT1A, CIITA, AP1S2, FPR1, STX7, CD68, ARL8B, HHEX, CASP4, FGFR1OP2, CDC42BPB, LIPN, CD93, PCNX2, APOC1, ARHGEF40, RDX, CLMN, ATP10D, TMEM176B, KDM5D, DUT, SMIM14, PELI1, MYLIP, LATS1, SNN, RB1, IRF5, GMFG, ELMO1, CTTNBP2NL, TMEM14C, LIPA, ITGAL, ANKRD10, CSF3R, ZBTB4, NUP58, TFRC, AP1B1, IER2, S100A4, MX2, TP53INP1, TPCN1, ANXA2, NBPF10, FOLR2, SLC24A4, PRKAR2B, RHBDF2, CAPG, APLP2, QPRT, SYT11, UVRAG, PDE4D, SNX29, METRNL, CADM1, RAB34, ADAM28, COMMD6, EMP1, MYO15B, CYLD, EPB41L2, TMEM107, SCARB2, RBPJ, RBP7, ARF6, SMURF1, SPP1, ALDOA, NXF1, TLR6, SERBP1, TXN, PMAIP1, NUP214, OFD1, RNF144B, LYST, CCDC14, P2RY13, TTBK2, MBD2, NFE2L2, QSER1, SNX3, C5AR1, SSH2, MSN, PLAAT3, TET3, GAS7, IER5L, MGLL, KIT, EIF4E3, FNDC3A, HSPA1A, CYB5R3, FOXO3, LOXL3, PPARD, ALPK1, BRI3BP, C9orf72, MAP4K5, C6orf62, PPHLN1, COXFA4L3, CLIC4, LGMN, NET1, TNFAIP2, GOLM1, IL6R, STX11, GNS, ARRDC2, BIN1, TENT2, NFIC, TMEM154, OSBPL1A, SLCO2B1, IVD, HEATR5B, NAPRT, GSTO1, TXNRD1, HSPBAP1, GNB4, CFD, EIF1AX, EVI2B, ARHGAP5, SORL1, PPA1, ZNF281, CLEC10A, ESYT1, NBPF1, SESN1, ADPRH, LTB, RAPGEF6, PIK3CG, TBC1D2B, AHNAK, TMX4, C1QB, HBEGF, MAP3K8, PRDM1, REV1, CCND2, CD1C, VASP, PIAS2, CYB5R1, RPS15A, TSPYL1, APPL2, CYTH4, USP33, NOL8, HMGB2, NAV1, NEDD9, HLA-DOB, GNA12, MMP14, GPR155, FCHO2, MCUB, SLC43A3, HECTD2, DIP2A, ARL4A, IL18, SCRN1, NFKBIZ, SLC7A6, SULF2, NEK3, SERPINB2, KCTD12, SESN3, ZDHHC2, PRAM1, ZBTB10, WIPF1, FMNL2, S100A6, S100PBP, COTL1, PRCP, ABCC4, PKIB, CSF1R, BMP2K, MAFB, HPS3, TNFSF12, RAB32, RASSF2, VMP1, BTBD1, TNFSF13B, KLHL24, BNIP3L, HLA-DOA, MS4A7, KIF13A, SPIB, YWHAZ, TNFRSF1B, TNFAIP6, VEGFA, BCAP31, RGS10, PLXNA1, AOAH, IDI1, TLR10, CALCOCO2, GPR183, CYP1B1, HSD17B4, TMEM70, CCL20, WWC2, RGS12, PRMT2, ID2, GPR65, LRRC8C, IQSEC1, METTL17, CDKN1A, VASH1, PHC2, VCAN, SLA, HCAR2, PALLD, PLXDC2, BAG3, PTGER2, NLRP1, NFKB1, UGCG, CPD, FOXN3, MSR1, ZC3H12A, CTSZ, NCK1, LAT2, CPM, SENP7, ERAP2, MTMR10, OTULINL, CHST15, SURF4, C1orf54, MALT1, JAZF1, ACTN1, STAT1, TANC2, TM6SF1, FCGR2A, YBX1, FCHSD2, STX16, PRKCB, RASSF5, SDAD1, USP9Y, NUPR1, SCAF8, LGALS2, FCAR, NRP1, GNPDA1, ACSL1, FBXL5, C19orf38, CASP8AP2, MTUS1, CD36, TTC7A, RBM6, LPL, STK17A, CD9, RGL1, HDAC9, NCOA3, AQP9, USP53, MEF2C, MYO1G, CRACDL, CDKN2AIP, STK38, ARL5B, RPL10, HAVCR2, RAB11FIP4, SPRY2, FRMD4A, BACH1, LPCAT2, NOTCH2, LRG1, APPL1, GIPR, GDI2, F13A1, BRD7, ADGRG6, KPNA1, ABCA1, SLC46A1, PDP1, NCKAP5, ARHGAP25, RPL36, CHD7, PGD, ZNF652, BRD3, SRP72, DNTTIP2, IVNS1ABP, SMARCC1, C1QC, ZMIZ1, GASK1B, DIP2B, CDC42SE2, TGFBR1, PRDX1, ITPR2, CEP57, DNMT3A, BASP1, ZZZ3, STX10, RIPOR2, SVBP, PDE4DIP, TBXAS1, HCK, PIK3R1, POLI, TIMP1, LST1, DST, HPS5, PNPLA8, TSPO, MAP4K1, ARHGAP21, PIK3AP1, USP3, ADORA3, KATNBL1, GCLC, LYN, IL1A, GTF2A1, MAF, IRF8, SMARCD3, ANXA6, SCAMP2, PAG1, HPGDS, PRR14L, AIG1, FAABTP, ARRB2, NPFFR1, JAML, ETV5, DCP2, LDLR, ARPIN, ARGLU1, UCP2, PDIA4, MMP9, HLA-F, CSTB, CDC42EP3, BROX, FNDC3B, ZNF280D, SFMBT2, IRF1, ABI3, IRAK3, LPAR6, ICE2, FMNL3, ZNF331, MCF2L, NFIL3, MGST3, P4HB, GARRE1, MAP3K1, BLVRA, CLEC4D, H1-0, GNA13, SYT6, CR1, IDH1, CCDC112, YIPF4, FOXN2, SLC11A1, WARS1, ATP11C, SEL1L3, CSGALNACT1, DUSP5, TRAPPC12, YLPM1, VPS54, CD1E, C1QA, TTC19, HTRA4, SLAMF7, CD44, ITPRIPL2, ADGRG1, ZEB2, TRIM14, SP140L, EGR1, SMAD7, GUCY1A1, BIRC3, RRP12, UTP6, OXSR1
